Gene lists read by software from the paper's tables and supplementary files (Rummagene). Names were converted to human gene symbols, whatever the organism studied; row order is not kept.

Genes (22): AVPR1B, RARA, C10orf105, LPAR6, NFE2L2, MYO1G, CNTNAP2, GNG12, SMIM3, F2RL3, GPR15, ATP9A, ARRDC2, GFI1, MOB3A, AHRR, ITPK1, SLC2A4RG, LRP5, PRSS23, ANPEP, TNRC18
Column: KEPI_A_2231722_SM5956.docx-0-Loci
Caption: Supplemental Material  Click here for additional data file

Paper: PMC10337495
